Paper: PMC5033653 (part 6 of 20)
Gene lists read by software from the paper's tables and supplementary files (Rummagene). Names were converted to human gene symbols, whatever the organism studied; row order is not kept.

Column: NIHMS753666-supplement-2.xlsx-p1274-GENE_SYMBOLS_CANONICAL
Genes (1025): UPK3BL1, LONP1, IVL, TLR3, ITGAV, NXPH2, ADAMTS5, SPATA46, PTPN13, TMEM259, TBC1D3C, OR5A1, FOXD4L3, TTC31, SLC4A7, STAB2, MUC19, CCDC40, MRS2, ANGPTL6, UBL4B, PWP1, LRP5, C11orf96, ISM1, RGS22, SMOC2, OR52W1, STAU2, FAM8A1, KCNN3, PLIN1, PKP4, MADCAM1, TRMT6, KNL1, MUC2, DCPS, TM4SF20, GUCY2C, KRTAP9-2, PTTG2, BICD1, ADCY10, TOP3B, RPL28, CLDN2, IQSEC3, TANK, RNF19B, PCSK9, AUTS2, KRT8, ANKDD1B, BRI3BP, ZNF839, RUSC2, CDK5RAP1, TPSB2, MAG, COL23A1, RPS6KA5, GRIPAP1, LCA5, PBX2, CHTF18, MGA, SLAMF8, C1orf185, MORN1, ADGB, TTN, C1orf94, DACH1, HASPIN, EXOC4, IL5RA, FBXO33, EIF4E1B, ANKZF1, NDUFV3, ZNF417, SLC35D2, PPARGC1B, ZBTB32, EXOC6, LARP7, LILRA6, PLCXD1, CEL, MED23, KRTAP9-8, SPTBN5, CNTNAP3B, RFX2, KRT82, GTF2IRD2B, PIK3R2, CORIN, AGAP5, KYAT1, TENT5A, BMPER, PTPRB, FRMPD2, PRTG, MN1, CEP128, PLOD2, MEP1B, PHLPP1, FOXK2, NOD2, ENTPD4, GAGE2A, ZNF77, GSPT1, EBNA1BP2, MYRIP, PABPC3, SAMD1, NACAD, UNC45B, ARMCX4, EP400, CTSA, KRT13, PAPLN, DCTN1, OR4N4, PPP1R3A, USF3, CLEC18A, KRTAP5-4, TMEM186, GOLGA6L2, ZNF678, ZNF697, RCSD1, ABHD1, KRT18, TRPV4, ARHGEF5, OXSM, FBRSL1, KY, TG, RGSL1, TREH, ZNF91, ASAP1, TSPYL5, ZNF443, TBC1D3G, PLIN4, ZNF66, KIF4B, APOB, NIPAL4, MEX3B, SBK1, QRICH2, ALMS1, CMYA5, RNF133, DENND5A, OGFR, TEX55, BFSP1, C7orf25, TCTN1, STIP1, NPY1R, DISP3, TSTD2, PDPK1, ITPRIPL2, MYCBPAP, VPS16, HGSNAT, SFXN3, SAMD9, ZC3H3, SLITRK5, SDK2, TDRD15, IGFN1, BICRA, ZFHX4, NOP9, DENND2D, WDR55, NUP210L, CIMAP1D, ZNF771, OR51A4, LILRB2, OXCT1, GRAMD2A, PKP2, ELFN1, VPS13A, F5, PLXNB1, SYNGAP1, APOBEC1, WBP2NL, SCN1B, MTERF1, SCAMP3, ZBTB38, ADCY9, MAEL, CFAP46, ARMH4, ZNF98, RIF1, NUGGC, DRD4, PRDM9, LDLR, CENPN, SERPINA12, LTBP2, DROSHA, SOX21, LMTK3, ADGRL1, NPHP4, NHSL3, MICAL3, CLSTN2, CELSR2, ELP4, HLA-A, NOMO3, SNTG2, NKD1, CACNA1C, FBXO25, DENND5B, LACTB, PRB4, DENND2C, KRT77, PCDHB15, KATNA1, IFI44L, CCDC81, HVCN1, CD160, NPAS1, OR10J5, CREBBP, ITGA1, OR6B2, ANKRD42, GLTP, ZNF599, ABCG5, PIP4P1, NOTCH2, CYP2E1, SBF1, ARFGAP2, TRIP6, FLNB, RTTN, FAM209B, OR9G4, ZNF844, TIMCC, MED16, AEBP1, FFAR4, NBPF15, KRTAP10-8, CAPN12, SUPT20H, SLC2A4RG, OR4B1, PEX1, ZNF227, KNDC1, CRNN, CECR2, NEU2, DMRTB1, TTC6, OR5M3, ART3, COL12A1, SEPTIN11, FLT4, PNKP, EEF2K, TRUB1, NANOS1, FSTL3, ABCA7, KIFAP3, CNOT2, MARVELD2, ESRRB, KRTAP5-5, ERBB3, HSPG2, ZNF845, ETFB, CLIP1, PRR12, BCR, PRDX1, ANKRD54, TECTB, KRTAP10-6, MESP1, NVL, ESRRA, PROP1, ARMH1, TCHH, KRTAP10-12, PI3, EDEM3, ECE2, TXNDC2, TRIP11, ZNF571, BRINP1, GOSR1, PSG4, ZNF880, NPAP1, RBFA, BLTP2, CACNA2D2, UBXN11, ZNF165, ENHO, PRX, GOLGA6L10, MIB2, FOXE1, RIMBP2, COG2, ME1, CEP85, SERINC2, CBX4, TOP1MT, CDH13, ATXN1, FN3K, CTNNA3, SPRN, RPS6KB2, EFCAB14, HEMK2, CCDC181, LEMD3, OR4F17, RASL10B, SPTY2D1, ACTL7A, SDK1, ABCC1, OIT3, PTAFR, RRAS, NKX2-3, SETD5, KCNMA1, SHC2, TMEM207, MROH2A, LRRC37A3, ADAMTS2, PROM1, PLEKHH3, PYGO1, APC, CDHR5, VPS50, DDO, SLC9C1, MAPK15, MAGEA6, PLEKHH1, PRKRA, KRTAP4-8, PBRM1, SLC24A3, ARAP1, ZPBP, FAM20C, NPIPB11, CLSTN3, ANXA10, DCLK2, ZDHHC7, TPTE, DLX6, BSDC1, SERPINA9, BCL2L10, DENND2A, FLG2, TAF4, CCNB3, RBMXL3, PRAM1, AVIL, FKBP4, COL28A1, TOP6BL, ACOX2, ABCA4, OR2J1, OR51L1, KMT2C, RNF212, FSIP2, SOAT2, POMGNT1, SP140L, LDB3, KIAA1549, DSC2, ABCB8, ZC3H13, PEX5, FBXO47, RARB, NOP2, ALAS2, POU6F2, IGSF21, LRRC37A, EXD3, DSPP, EVC2, POU3F2, TGFB2, SLC8A2, HMCN1, KDM6B, PLBD2, CASKIN2, ASPN, LRIG1, OR4A16, ALDH3B2, HRAS, RASA4B, SPANXC, SUGCT, ATXN3, PCF11, CACFD1, SLC22A6, MUC21, MANEA, SOX11, RASGRP1, TRPM2, GMCL1, SHPK, PRB2, ZNF728, FANCI, IL3RA, RIMBP3, GPSM1, DLGAP5, ANK2, ECI2, XDH, ITGAX, SHCBP1L, SLC47A1, KRTAP2-2, CKM, AKAP11, CDH23, HAAO, LIAT1, ALS2, DDX25, DSC1, LCMT2, MOB3A, RHBDL2, DMRTA2, MUCL3, DCAF8L2, PAM, LIPE, HCN1, FADS6, GCH1, INF2, FCGR2A, SLC17A8, CEP192, FRMPD1, EML5, DEF8, ITGA5, NAPRT, PTPRQ, GNL3L, ENTPD3, DDX51, KCNC3, LMOD1, CTAGE8, UNKL, COQ8A, KRTAP4-2, KRT10, NLRP1, THAP7, FMN2, PARP4, CBFA2T3, SIX2, IQSEC2, TGOLN2, MCC, STEAP1, PLEKHG2, SPDYE1, MUC20, ENPP1, CCDC175, APBB3, MAGEB2, SLC22A23, ARSD, CPNE1, FAM47A, BTN3A1, IGFBP6, IL11, PCSK1, QRFPR, PTPRH, PDIA5, KRT19, SEMA7A, ERICH6, ZNF544, RPTN, TRIM64B, MTMR14, AHNAK, HLA-DQA1, IFIT1, DMRTA1, BIRC2, DNAH7, SHANK2, SLC9B1, C1orf198, POLK, RTL10, GOLGA6C, CRB2, MAML3, CD58, CTRC, GALNT2, SPINT1, SMO, HEBP1, DOCK6, OR2T34, BHLHE23, OR4F15, SKIDA1, CCNG2, AKAP13, PLA2G6, ITGB6, LNP1, GOT1L1, PLXNA2, ZNF354A, EPO, DNAAF5, PLEKHF1, GPX1, CHSY1, EPM2A, LAMA2, HLA-DQB1, PLCB3, CCDC88C, FCGBP, CFH, ATAD3A, ELMO3, BPTF, SMPD1, RPL22, MUC8, H1-6, KIAA0586, TDG, NUBPL, PYGM, TMPRSS12, MKKS, ATF7IP2, ANKRD60, MICU2, CLRN3, MASP2, MRPS7, OBSCN, SPRY2, KCNG4, CACNA1G, ANGEL2, TTC17, PCDHB10, C10orf71, RHOXF2, CFAP44, STARD9, NCOR2, DPY19L3, CGRRF1, TBP, CHADL, INTS4, NBPF10, PCBP4, TENM3, ARHGEF16, UTF1, ANKMY1, FNIP2, ZAN, BACH2, SACK1B, LCN9, CAV1, ZDHHC11, RNF31, HPCAL1, SPATA31H1, SKOR1, PPP6R1, KRTAP4-5, CNTFR, ZNF492, EFCAB6, DPP6, GON4L, KRTAP10-7, OTOP3, VEZF1, MYO9A, COL6A2, ZNF749, FOXD4L6, ZNF700, LRRC37A2, STARD8, CDK13, CLC, CYP26A1, CYP2J2, USP24, RPAP2, NPIPB3, AGAP6, A3GALT2, KRTAP5-7, KRTAP4-7, OR2A25, ZNF71, GPR68, CSF2RA, SALL3, CFAP20DC, OR2T35, FHOD1, CNGA2, CHGB, OTUD7B, TRPM1, GAD2, CDK11B, CHST8, CSMD3, MUC1, ZNF429, CCDC148, CDC42BPG, ADH6, HEPH, CGB1, TNRC6C, GOLGA8Q, MUC4, ZNF341, ECEL1, SLC35E3, HPS3, EVC, ECM2, DEAF1, TLR5, BORA, DEFB131A, KRTAP1-1, OR11H1, ZNF729, AHNAK2, AVEN, OR2T2, KIF1A, NLGN3, SPATA31D1, TSKS, RPH3AL, MCUR1, PLEC, SARM1, NOB1, ATP13A3, TMEM169, COL20A1, ACP5, PTH1R, SH3BP5L, NBPF20, MYH7B, TRIM15, ZNF414, KRTAP6-2, ZNF185, ALPG, ATM, C2, MMP10, SGPL1, ASXL3, KAT6A, EGFL7, ZNF732, CNTNAP5, CATIP, SLC7A4, SHANK1, BTBD2, SRPK2, NANOS2, PCDHA9, PRAMEF4, SH3BP5, TAS2R4, LATS1, EIF3J, IFIH1, MPRIP, USH2A, ITGA4, SP8, CARMIL3, PTPRN2, GLP1R, NXNL1, ZNF724, GOLGA8K, MYBPHL, OR5P2, FAM178B, TAL1, HHIPL2, FOXD4L5, ADAMTS1, FAT2, TSPOAP1, ARC, BGN, MUC12, FAM186A, NKD2, MERTK, THSD7A, ZNF343, ESX1, RAB11FIP1, DNAH3, NAT2, SHANK3, COL16A1, DEUP1, PABPC1L, SHROOM4, LURAP1L, APBA3, ZNF804B, PDHX, WASF3, AMPH, VCX3A, CPD, APH1B, FUT3, ZNF257, RBFOX2, ATP1A4, NEU4, ARHGAP33, VRTN, LMNTD1, LYST, MTMR9, SDC3, NOD1, ADAM28, WWC2, SYNE1, MYOM3, SLC25A38, TPR, MYH8, GOLGA8N, ABCC2, FEZ2, SVEP1, GOLGA6L1, PCDHA3, CCDC85C, LRP2, SH3TC2, ZNF28, PRIMA1, SEC23B, TPPP2, FBXO45, HRCT1, PER3, DNAH1, ATN1, CD163L1, ZIC5, EPB41L3, PRB1, HRNR, CCDC178, GOLGA8O, PCLO, DUSP10, CFAP69, OR52E2, HLA-B, KLK5, ZKSCAN1, MDC1, NAV2, PCDHGA5, F7, TULP4, ADGRG1, CLN6, ADAMTS16, LAMB1, SLC4A3, MUC17, LMF2, MSH3, SBSN, MYO15A, MUC5B, RP1L1, OR11H12, MAP3K10, BCDIN3D, CYP4F3, POLRMT, PLA2G4F, FAAP20, STOX2, CEP162, CGB2, C1GALT1, CADPS2, SMARCA2, TCP11L2, TM4SF19, SRPX2, LZTS1, HTT, ASXL2, LRFN5, TRDMT1, ABCC3, ALG13, RBP3, OR10J1, DGKQ, FAM47C, SCARA5, ITGA6, SLC39A4, APPL2, KLHDC9, GPRASP1, MUC16, TP53TG5, NLRP2, ZNF141, COL6A6, AHRR, SKA3, DENND4C, SIGLEC14, ADAMTSL3, TMPRSS9, POTEG, TRIOBP, ZSCAN20, SPICE1, MRGPRX4, MYBBP1A, ANKRD20A1, SORCS2, MICAL2, UNC13D, FOXN4, ERAP2, ZBTB7B, NEFH, HAUS2, STMP1, KCNMB1, ZNF626, EVL, MUC6, RASAL1, TRMT44, FRMD3, SPATA31A3, ASIC5, SPEF2, TFG, ANGPTL1, DHX36, SOCS6, AGAP3, MDN1, MMS22L, OXSR1, POM121, MELK, FDXACB1, TBX2, GREB1L, C15orf40, RAPGEF5, ATP10A, ENAH, AR, OTP, ZFYVE26, SLC37A4, IQCN, PDIA2, NPIPB5, RGPD3, ATXN7, PKD1, CACHD1, ADAM23, LOC102724971, DNAI4, GEMIN5, VWA2, PRAMEF1, DUS1L, ADAMTS7, TATDN1, SRCAP, HLA-DRB5, SCAND1, FANCA, ETS2, HLA-DQA2, RHBDF1, TBXT, SSTR1, HCN4, RBM19, MYO1E, BNC2, DNAH2, KRTAP5-1, TCEA1, GOLGA8S, NOTCH4, TMEM247, TAF9B, ASCC2, ZFHX3, HLA-DRB1, FOXO6, NEXN, FAM120B, MTX1, MRPL38, OPLAH, NOC4L, NOP14, RGPD8, NCF1, CFAP54, MET, ANKRD34B, MLH3

Column: NIHMS753666-supplement-2.xlsx-p1333-GENE_IDS
Genes (999): NPLOC4, ODAD2, FMN2, EVX1, PLEKHH3, MUC2, NYAP2, ADAM32, TCAF2, FAM174B, ADH6, PRX, ACOD1, SYNE1, ZAN, KCNC3, CIART, MPRIP, ZSCAN5A, WFDC5, FCN1, CARD11, SPTBN4, DBNDD1, SSX1, FOXD4L5, DGKI, FOXD1, SURF1, ZNF536, LIAT1, ASXL3, ARSD, ACOT4, GARNL3, ZSWIM6, KMT2E, ARMC9, SERINC4, TRIM42, SLC11A1, ASPN, SCAMP4, MMADHC, KAT8, CR1, FSIP2, FLG, FAAP20, ICOSLG, STYXL2, DSPP, KRTAP5-5, SUFU, AGAP3, DPH1, FAAP100, TNK2, ATR, FCRL3, ANKS6, LRRC37A3, CNTN5, TMPRSS11F, CAPN14, TEKT1, ZNF69, LRRC45, KMT2D, ANKLE1, SHC2, NRROS, HTT, NACC2, CRTAC1, NUFIP2, PYCR3, FAM186B, SKA3, PADI4, PPM1M, ANKRD62, PDCD11, ABCB8, CHIA, ARFGEF3, ANPEP, VPS52, CRNN, MESP1, CPXM2, CACNA1A, TPRX1, KRTAP4-8, PPP1R3A, WDR97, ENPEP, TRAK2, OR1C1, IRX4, SLC13A5, SARM1, ZNF879, SLFN14, AFF2, OR2T34, MINDY2, LYSMD2, ADGRL3, SHANK3, MUC21, SRPK3, OR2T8, MUC17, COL7A1, NUTM2B, METTL22, EGFL7, CFAP43, GFAP, PLPP2, POLR3GL, NACAD, FAM241B, CHPF2, TAF4, GPR142, CASC3, PKDREJ, FASN, PRG4, FHAD1, GAGE2A, TAF1A, ASIC2, PCNX3, PRAMEF4, F5, EDA, KRT10, CSHL1, NUTM2D, TAS2R13, PLXNC1, SKAP2, OR1L6, PRR18, CDC42BPG, ELL, TUBGCP6, ABCA10, GOLGA8T, MYO15A, AKAP3, CEP57L1, SCUBE1, TRIM48, SPRED1, ISX, HHIPL2, AQP7, PLEKHN1, SEPTIN7, TTLL6, MAML2, UNC5D, CYSRT1, MAGEC1, ZNF281, UTY, FOXD4L3, AR, KRT80, BCHE, FOXO6, OR2AG2, SOX21, OTULIN, ERN2, KRT76, PRICKLE2, KIAA2012, NRAP, MC5R, USP17L22, ATXN3, B4GALNT2, SLAIN1, JAG1, SLC13A3, DCHS2, APOB, GPSM1, ESX1, IGFALS, PRAMEF1, H2AP, TMTC1, ADCY9, ZNF571, DGKQ, NBAS, CEP192, FAM47C, CDK13, AHNAK, PRUNE2, ECM2, AVEN, ZNF814, CIMAP2, INF2, WDR27, COBLL1, SAC3D1, PPM1J, GOLGA8F, WFS1, SLC7A8, PDE1C, GH1, TNFRSF21, DHX57, OR4A16, MANEA, FKBP5, ZNF418, MAML3, KRIT1, LATS1, BRD4, WDR1, LILRB5, PVRIG, PLCD4, KRI1, POLR2E, C1orf167, LIG4, FABP1, RGN, SPIDR, RSPH14, KIF5C, PCSK7, TMED3, ARK2N, ATP10D, CSMD2, CADPS, RRN3, PRAMEF2, LRRCC1, DNAH14, LAT2, SLC7A4, SLC17A1, NPNT, CDK11B, MAS1, TRPM2, TRAP1, CEP57, MSH3, XRRA1, NALF2, NUP214, PCDHA4, IQSEC3, POTEB2, ZNF708, ADAMTS7, TRIM59, CEP85L, ZNF598, MAGEA3, KIF21A, OR2T29, NUP205, C22orf31, ZBP1, SLC25A24, HSPG2, ABCC2, THOP1, BABAM2, MUC12, SYK, RGS12, NFE2L1, SEL1L3, PCDHB1, RPL14, TAOK2, PLXNA4, GNAS, ADAMTS2, ARID1B, FBXW12, TBXA2R, SNRPB, NCOR2, PIGY, SP3, FAT3, LMBRD1, CFI, ARSF, TMEM88, SAMTOR, FRMD1, TRAPPC9, MELK, KRT5, ZNF525, DENND2C, NUP188, SMARCC1, PRR36, MICAL3, LMTK3, KIAA2013, SEC24C, XRCC1, MYT1, KRTAP4-9, TOP3A, RASEF, GPAT2, TCHH, KRTAP5-4, RECQL4, PDE4DIP, OR2T3, MERTK, GCNA, UNC80, IL17RB, PLBD2, SLC35D4, FLG2, SNRNP25, ZNF469, ZNF257, NFE2L3, DOCK3, CPA1, ATP2B2, CMYA5, KRT20, RGPD4, KIAA1755, CTCFL, C4A, CIC, ICA1, BBX, PDHA2, PRXL2A, DPCD, CD2, DMRT3, KRTAP4-4, UGT2B15, SEMA6A, GARS1, CCNJ, ZNF90, PCSK5, SLC49A3, MUC6, PSMD2, STAB1, EVL, KISS1R, SLC12A2, ZNF343, UBQLN1, SLX4, KRTAP10-4, STARD9, SDK1, THAP11, EHHADH, MUC4, SMPD1, C1orf141, SLC45A3, ZDHHC14, ZFYVE26, RP1L1, NKTR, TPSG1, PKD1, FADS6, ADAM29, CCDC138, RBM24, CLDN3, NEK1, ABHD8, GAGE12J, MYH1, PIK3R3, HLA-DQB1, HLA-A, UNC5B, ZIC5, HSF1, CUX1, TTC16, TMEM175, SIRPB1, TEX47, HDLBP, SH3PXD2A, UNC79, H1-5, KCNA1, FN3K, PACC1, CIP2A, KRTAP4-2, USP28, CEP131, TDRD10, POGK, CYP3A5, TRIOBP, ATRX, NKX1-1, TRIM4, HDAC7, KRTAP10-6, CHST15, OR4F17, SMLR1, NKX2-3, CFAP47, CCN1, MYO1C, NOL6, ATXN2, ATN1, RBM19, CD1B, ZNF83, FBXL17, MYO16, SPP1, SCAF4, NARF, CGN, SUPV3L1, CD209, NLRP6, USP40, ICAM2, PPP1R12B, PSD4, AIF1L, MFSD6L, UNKL, TPSAB1, SPNS1, RBFOX2, TTC28, TACC2, DNMBP, CIMIP4, MUC19, CROT, DRD4, IL33R, P2RX4, EPN1, GUCA1A, MN1, SRRM1, PDX1, NLRX1, TELO2, EP400, GLI1, KIF22, HSP90AB1, ACR, NRXN1, AGAP6, MUC20, SORBS2, COL6A5, MISP3, OR4S1, RRBP1, TRAK1, PTPRB, ANKRD36C, RAD51B, USP17L2, PRB3, MAMLD1, OTOP3, ADAM8, SCN7A, GPR35, AKAP17A, SLC39A6, NAPRT, DNAI7, UPF3A, HELZ, SURF6, PTCHD3, OR2J2, MTUS1, NOXA1, PITRM1, GPBP1, ZNF749, WDR81, ASMTL, MAGEE2, HAS2, SACK1H, FNDC4, CACNA1H, ACOT11, AKNA, SPEF2, AXIN1, MAPKBP1, MYH3, NXPH4, OR2T35, CEACAM21, PABPC3, EXOC6, TRIM13, DEGS2, ATP4A, SPDL1, DMRTA2, CD163L1, UBR4, PCNT, RGPD3, ARRDC1, ALYREF, CD109, ZNF679, HLA-DRB5, ATP8B3, PKMYT1, SV2C, THSD7A, CNTNAP3B, DCST2, ELOA2, PRB4, NEFH, RMI1, TOP6BL, GMPR, ZDHHC11, ESRP2, ABHD17A, ZNF729, TSGA10, TSACC, KIR2DL1, AKAP13, NBEAL2, ARHGEF5, DPYSL4, SPPL2C, PLEC, SPANXC, SOX13, HLA-DRB1, CPB1, MUC7, KRT26, HLA-DQA1, DHX36, VSX1, MUC5B, SLC45A4, CRYBG2, KIDINS220, SPRN, MAP3K15, TTLL8, PRB1, KRTAP4-11, GOLGA8N, KDM4C, DNAH17, LRRC40, PRDM11, ZNF66, AASDH, TRIP11, CACNA2D1, LYST, SPEN, KRT33A, CTTNBP2NL, RIN1, MYO9B, AHDC1, PRPF40B, BICRA, SRPRA, LETMD1, WNT9B, SHISAL2B, ALPP, CLEC18A, XIRP1, TMEM121B, FAT1, NFS1, TMC4, AQP12A, NACA, RBKS, IZUMO4, BTN2A2, PIK3C2B, CAPZA1, TRIM74, MASP1, ZNF791, DNAH10, BRAT1, NOP9, ATP13A1, SPN, IL38, KRT18, PLIN4, DRC3, PLXND1, FGD5, PRKCSH, TNRC18, MMP26, NDUFB10, NPFFR2, FAM3A, ACOXL, HMCN1, EHBP1L1, ZFHX4, ZPR1, SP8, DSG3, VRK2, OR2T2, PAPLN, FPGS, DIO2, ZNF384, USF3, ASPM, KCNG4, MYO1A, ARHGAP33, TENT5A, DNAJB9, NIPA2, MRPL35, TOP3B, RFT1, FAM186A, SOHLH1, GOLM1, GOLGA8R, ADGRL1, ZNF98, PTTG1, TMPRSS15, PRDM9, ATXN1, MUC16, DMBX1, BAZ2B, DNAJC10, PTPRQ, ZNF71, COL6A2, MORC1, MCC, DPP10, IFRD2, TTC5, MLH3, SPDYE1, GPR52, OBSCN, KLHL8, DST, SULT2B1, TDRD3, CEACAM19, DCAF6, TTC21B, PRB2, C9orf85, CSMD3, ZNF141, SYVN1, ECD, TTLL2, ENSA, CHD6, RNF122, GDF7, CDHR5, C5orf34, NLRP1, KRTAP1-1, FANK1, USP19, NEK10, SLC4A11, SOX1, RNASEL, SMPD3, ALMS1, CCDC40, OPLAH, PIEZO1, SLC2A7, SMARCA1, VCX2, MTFR1, OR2M4, NASP, ADGRB1, KCNK17, LNP1, PTPRF, NOLC1, RPS6KA5, ZW10, TSPY8, UBE2C, ANKRD6, ADAM9, NPIPB6, DDX60L, FER1L6, NUDT7, TTN, CD101, FOXR1, SAFB, ALG11, KCNN3, SDR39U1, ERBB2, F2RL1, ZNF703, TDRD15, AKAP6, WDR89, ZSCAN5C, LMAN2, MEAK7, ZNF333, RSPH6A, ADAMTSL3, ADGRL2, MNX1, GRIN3A, RBM6, LIFR, TRIM64B, IGLL1, ESS2, FAM120B, RRP36, NDRG3, CAPN9, CFAP418, FLT4, VCX3B, ZNF133, MUCL3, RRP8, PITPNM3, HGSNAT, DIS3L2, NLRP2, TECPR1, RAD9A, CPXM1, GEMIN4, SPP2, POTEE, ADGRV1, FSCB, WFDC1, NPIPA8, THAP7, TCP1, ZNF672, IVL, ESRRA, CYB561D2, ABLIM1, IGLL5, CRYGB, SETD1B, TCF7, RGS3, ZNF664, EYS, TMPRSS11A, KLF4, FAXDC2, TXNDC2, ZNF12, KRT79, LYAR, NOS2, CALD1, TK2, PRDM12, PPP6R2, SEMA4B, GOLGA8H, ADGRD2, SOX8, DCLK2, MTRR, BAIAP2L1, TSPAN10, NPIPB12, AHNAK2, ZFP92, ERICH6, TAL1, OR52B2, MDC1, KRTAP2-2, CPSF6, NCOA1, ENTPD6, CSF2RA, MTMR9, VPS18, MGST2, DOK7, JDP2, PLBD1, RBSN, PHGDH, BTNL8, PTHLH, SGTB, MICU2, C1QTNF8, SLC7A2, NR6A1, GUCY1A2, KRT34, SLC2A11, EPB41L2, VAX2, PSMF1, RNF19B, APBB1, ATG16L2, SV2B, PLEKHG6, TBP, IDE, KIAA0319L, PNO1, TAF1L, TIGD4, POSTN, HDDC2, NBPF1, ZNF99, AKR1C4, ACOT8, NOM1, CENPB, KRTAP10-1, MUC22, ERFE, SPHK2, NEK3, TCERG1L, DCAF8L2, AGAP5, CCER2, LAMA5, ZNF787, IL33, ADAMTS12, RNASET2, C4BPB, ZNF438, NISCH, SLC26A6, PGM2L1, PPFIA1, WDR43, VNN2, AMPD1, USP31, GARIN6, METTL27, DDX24, ELFN1, RTTN, CHRNB4, COL5A3, USH2A, SLC22A25, RCOR2, ADPGK, POM121, HP1BP3, C1orf94, PVALB, RPTN, DAAM2, FAM47A, CHTF18, VCAN, ZNF730, ALDH6A1, ZNF382, ANGPTL6, CD5L, HRNR, FCAMR, FBN3, PLA2G4E, YEATS2, GRIK5, ZNF77, C2CD3, NFATC4, CDK20, ATP2C2, SAPCD1, ITFG1, SEMA5B, DPYSL5, SON, CNOT2, PHKA1, KRTAP5-1, GSPT1, MADCAM1, RPF1, ARMCX4, TNPO2, GPRIN3, TTC22, AGAP4, MFF, DNAH2, KRTAP9-1, CIMIP1, ANKRD1, B3GNT7, IER5L, FOXK2, TUBB4A, CYBC1, SLC9B1, RRP7A, CYP4F3, KRTAP4-16, CSPP1, CXorf66, DGCR2, MUC1, NOTCH1, NPIPB13, PEX5, C10orf53, ABLIM3, PLEKHJ1, PXDNL, QRICH2, MRPS12, LRRC9, GABRD, DNAH6, CPSF2

Column: NIHMS753666-supplement-2.xlsx-p1333-GENE_IDS_CANONICAL
Genes (928): ADGRD2, TDRD10, DNAH10, VRK2, NR6A1, FPGS, PRB4, VSX1, PRAMEF4, SURF1, AHDC1, STARD9, RNF122, ESS2, BRAT1, SCAF4, SPEF2, RBM19, PRR36, GEMIN4, SEMA5B, EDA, ZSCAN5A, PLXNC1, ZNF571, PKDREJ, PRDM9, KRTAP4-9, SLC2A7, FLG, COL6A2, H2AP, TPSAB1, ASMTL, NISCH, ZNF69, NYAP2, OR2J2, ANKRD6, TECPR1, CNTNAP3B, TOP6BL, ARFGEF3, ELOA2, TRIM42, FSCB, RNASEL, CPSF6, SLC39A6, SPRN, ESRRA, SPPL2C, DNAH17, TTLL6, CSPP1, ABCA10, TRPM2, NOXA1, GPR52, EVX1, ZNF141, CIART, SMPD1, UPF3A, DNAH2, VPS18, SON, MTUS1, SNRNP25, NEK10, AKAP17A, TOP3B, BTNL8, FAM120B, NKX1-1, ABHD17A, AKR1C4, ASXL3, ZNF791, CPSF2, THAP11, PLPP2, PRDM11, NOLC1, NDRG3, SPEN, TSACC, SMLR1, DGKI, FBXL17, FGD5, HDDC2, SAMTOR, MAGEE2, BBX, TAF1L, LAMA5, KRTAP4-16, TEX47, IL33, KCNN3, SPANXC, ASIC2, ISX, ACOT4, VNN2, GPR35, UBR4, PDX1, CCER2, SGTB, ZNF12, MCC, SHANK3, SPDL1, ATXN3, CEP57, DBNDD1, HLA-DQA1, ZW10, DDX60L, MASP1, TNPO2, FAM47A, USP17L2, SEMA6A, USF3, KCNC3, HMCN1, PLCD4, CDC42BPG, WDR27, MUC20, RBSN, GUCA1A, CEP131, PTPRQ, CTCFL, RSPH6A, ACR, OR4F17, KRIT1, OPLAH, KRTAP2-2, XIRP1, GAGE12J, CRYBG2, ENPEP, TRIM48, MAGEA3, ADAM29, CASC3, USH2A, NCOA1, CEP85L, FANK1, NRXN1, PRICKLE2, MUC19, C1orf141, GPBP1, SHC2, LRRCC1, SH3PXD2A, ANKS6, BABAM2, CHRNB4, SLC35D4, CHPF2, DNAI7, NXPH4, NBAS, DAAM2, ZNF384, FSIP2, AMPD1, IL38, PLXND1, TAOK2, OR52B2, MGST2, ATR, TRIM4, LYSMD2, RP1L1, GOLGA8R, TPSG1, NOS2, TTC28, SMPD3, KRT5, RPL14, NPIPB13, ATP4A, KISS1R, CACNA1A, WDR1, OR2AG2, MRPL35, KRTAP4-11, CTTNBP2NL, ZNF98, KRTAP4-8, CHIA, SLC7A8, HLA-DQB1, HLA-DRB1, FCRL3, DEGS2, MTFR1, CYSRT1, TRIP11, IER5L, AVEN, KRT76, NEK1, PCDHB1, CACNA2D1, DCAF6, TBXA2R, PRB3, NPNT, CYP4F3, MUC17, USP17L22, KRT10, HDAC7, FOXD4L3, KRTAP4-4, KRTAP5-4, BAIAP2L1, COL7A1, CIMIP1, C22orf31, CXorf66, ESX1, MAP3K15, SEMA4B, HSF1, ARMC9, CLDN3, PHKA1, MYO16, NKX2-3, KCNK17, POM121, IGFALS, MYT1, CNTN5, COL6A5, PRDM12, NARF, OTOP3, RPTN, CCN1, OR2T34, CDHR5, MSH3, PITRM1, AGAP6, CSMD3, HLA-DRB5, RNASET2, APOB, ACOD1, TNK2, ALG11, KIAA2013, FMN2, ATP10D, SV2B, WFS1, DHX36, CEACAM19, TBP, THAP7, TCP1, TELO2, SLFN14, ZSWIM6, NEFH, ALMS1, GARIN6, CR1, BICRA, SLC45A3, MYH3, PRKCSH, ARSF, TRIM74, SYNE1, LRRC40, PRAMEF1, EXOC6, AFF2, CD1B, FAM174B, GCNA, OR1C1, TRAK2, PLEC, ARSD, AGAP4, EP400, FCAMR, PIEZO1, DSPP, SOX21, TNFRSF21, MINDY2, TAF1A, ASPM, ATG16L2, ELFN1, LIAT1, LMBRD1, RRBP1, NUFIP2, ABHD8, KRT33A, SCUBE1, SYVN1, ZNF281, RFT1, NUTM2B, NIPA2, NFATC4, MMP26, TXNDC2, PRXL2A, CAPN14, BTN2A2, AKAP13, MDC1, PSMF1, IGLL1, DNMBP, RCOR2, SULT2B1, ANPEP, CFAP47, OR2T8, MLH3, SHISAL2B, SLC9B1, ZNF749, ATRX, LMAN2, HELZ, PPP1R12B, TTC22, KRT80, AKAP3, NCOR2, NEK3, CIMIP4, APOC4, FASN, ADGRL2, CPB1, FLG2, FADS6, ZNF679, MUC7, DNAH6, CADPS, FAM47C, CNOT2, LNP1, ADGRB1, KRTAP1-1, GOLGA8F, MICU2, SCN7A, UTY, CLEC18A, TCERG1L, HGSNAT, RRP7A, PADI4, KRT34, RSPH14, NAPRT, NPIPB6, ZNF333, SNRPB, KIF21A, NFE2L1, JDP2, SORBS2, DPYSL4, ANKRD62, ANGPTL6, THOP1, NRROS, PCNT, RGPD3, PRPF40B, DPYSL5, AASDH, FAAP100, ADH6, PLBD1, TDRD3, MUC4, TMPRSS15, SLC25A24, H1-5, PIGY, HLA-A, ZNF418, TK2, MFF, TTC21B, MUC12, MRPS12, PCNX3, DSG3, ARMCX4, KRTAP5-5, CYB561D2, NOTCH1, SOX1, NALF2, HSP90AB1, TTLL2, ASPN, TSGA10, RGPD4, VCX2, PCDHA4, CDK20, VPS52, RBKS, ADGRV1, ZFYVE26, NPIPB12, DRC3, SURF6, BCHE, IFRD2, PABPC3, COL5A3, NLRP1, TIGD4, ZSCAN5C, TCAF2, ARHGEF5, PDHA2, FOXK2, SMARCA1, SYK, ADGRL1, FAAP20, PLXNA4, KRT26, DCST2, INF2, ACOXL, OR4A16, PSD4, USP19, TRAPPC9, GOLGA8H, FAM3A, DIO2, MUC5B, GRIK5, GMPR, ADAM9, ZNF672, MYO9B, CROT, NOM1, NACC2, USP40, AHNAK, XRCC1, STAB1, CACNA1H, FOXR1, P2RX4, MPRIP, PYCR3, LRRC37A3, GH1, MFSD6L, TMEM175, SLC45A4, ABLIM1, PLEKHN1, OR2T29, ZBP1, KIDINS220, SLC11A1, CEACAM21, SDK1, CEP192, KIF22, GFAP, CSF2RA, MC5R, MISP3, TRIM59, RNF19B, UNC5D, NOP9, LRRC9, ZNF879, CHD6, SEL1L3, NLRX1, CD209, CENPB, PLIN4, SETD1B, KRTAP10-4, AR, FCN1, MUC22, NUP188, EHBP1L1, SPDYE1, ADAMTS7, PRUNE2, SUFU, GSPT1, MYO1C, DENND2C, PTPRB, SOX8, ZIC5, HP1BP3, C1orf167, ADAM32, SLC17A1, SLC13A3, AGAP3, GLI1, FOXO6, MORC1, KRTAP5-1, XRRA1, SLX4, CDK13, KIAA2012, FAT1, UNKL, MTRR, ALDH6A1, DNAJB9, SP8, C4BPB, APBB1, POTEB2, MYH1, ADAMTSL3, ODAD2, EVL, WNT9B, SLC49A3, MYO1A, KRTAP4-2, CALD1, GOLGA8N, MAML2, KCNG4, DCAF8L2, NLRP2, SPHK2, GABRD, SOX13, PIK3C2B, SPP1, GPR142, KIAA1755, ZNF703, TMPRSS11A, GDF7, ATP2B2, SAC3D1, CRNN, CMYA5, TAS2R13, SLC2A11, PLEKHG6, CARD11, ADPGK, AXIN1, DHX57, SLC13A5, CRTAC1, SDR39U1, ENTPD6, ERN2, CPA1, ABCC2, NUTM2D, ECM2, SMARCC1, LRRC45, THSD7A, ZNF536, SPRED1, CD163L1, MUC16, METTL27, PGM2L1, PTCHD3, ENSA, LIFR, CRYGB, POSTN, C4A, OTULIN, ARHGAP33, ZNF708, MAPKBP1, QRICH2, AHNAK2, TENT5A, SLC22A25, CFAP43, MADCAM1, ACOT11, FBN3, RPS6KA5, ATXN1, ALPP, TTC5, MUC1, TMED3, CAPN9, ZFHX4, PRG4, TACC2, EHHADH, MAMLD1, SLC4A11, MUC6, ZNF71, KCNA1, OR2T3, ECD, ESRP2, POLR3GL, PTTG1, ADAMTS12, SAPCD1, DMBX1, WDR97, ZPR1, SLC7A4, GRIN3A, JAG1, PVALB, NUP214, PLEKHH3, PRX, F5, TAL1, ZNF77, C1orf94, ZFP92, PPM1J, LYST, IDE, MYO15A, PLBD2, PACC1, NASP, NLRP6, LETMD1, FAXDC2, ATN1, CD2, WDR89, ZNF525, ZNF83, DGKQ, CGN, ERBB2, ADGRL3, ZNF729, RRP8, RRP36, SP3, GPSM1, VCX3B, ACOT8, ALYREF, DNAJC10, FAT3, PXDNL, HHIPL2, C9orf85, PRAMEF2, DCHS2, ZNF469, HRNR, CYP3A5, ZDHHC14, MEAK7, CEP57L1, SKA3, EYS, SIRPB1, ADCY9, DDX24, SUPV3L1, PKD1, UGT2B15, ERICH6, POGK, PITPNM3, RBM24, ERFE, PPFIA1, ZAN, OR2M4, SACK1H, ZNF730, CDK11B, YEATS2, NUP205, ARRDC1, TUBGCP6, IVL, F2RL1, UNC80, TMEM121B, SOHLH1, TOP3A, FOXD1, TMEM88, BAZ2B, GAGE2A, MAS1, HAS2, B4GALNT2, TRIM13, GOLM1, LMTK3, OR2T35, CFAP418, COBLL1, SKAP2, SERINC4, ABCB8, SEC24C, AGAP5, SRPRA, NBEAL2, CIP2A, GNAS, PNO1, PRB2, RRN3, UNC5B, FBXW12, LATS1, RAD51B, UBQLN1, RBFOX2, CD5L, ZNF814, AKAP6, DOCK3, FN3K, SPP2, ICAM2, KLHL8, NFE2L3, PAPLN, ZNF90, SLC12A2, ZNF343, SV2C, MN1, VCAN, PRB1, RGS3, PCSK7, IGLL5, SPNS1, KIF5C, IRX4, MUCL3, OR4S1, EGFL7, KIR2DL1, C1QTNF8, NACAD, ABLIM3, TRIOBP, KIAA0319L, HSPG2, SARM1, RIN1, DMRT3, DPH1, FLT4, DCLK2, POTEE, CAPZA1, CPXM1, RTTN, ZNF99, ZNF133, GUCY1A2, CPXM2, ITFG1, METTL22, MTMR9, KRT18, TPRX1, FAM241B, ANKRD1, OR2T2, CUX1, FAM186B, DMRTA2, KRTAP9-1, RPF1, KMT2E, FOXD4L5, KRTAP10-1, ZNF382, FKBP5, MUC2, GPRIN3, ARK2N, DPP10, TTC16, LAT2, DRD4, WDR43, RECQL4, HTT, SPTBN4, MESP1, GPAT2, PDCD11, ELL, KMT2D, RMI1, IZUMO4, NRAP, GOLGA8T, TRIM64B, KRTAP10-6, SSX1, KRT79, CFI, NKTR, OBSCN, TDRD15, FER1L6, PEX5, RGN, PVRIG, SCAMP4, PPP1R3A, KAT8, MUC21, CD109, DGCR2, EPB41L2, RASEF, B3GNT7, CHST15, ZNF598, CSHL1, MAML3, TMPRSS11F, SAFB, TEKT1, NPFFR2, ATP2C2, WFDC1, FRMD1, MNX1, UBE2C, PIK3R3, VAX2, TRAP1, KRT20, POLR2E, FAM186A, IL17RB, EPN1, PPP6R2, STYXL2, TMC4, TTN, ZDHHC11, TAF4, RAD9A, PDE1C, WDR81, MICAL3, SLC7A2, OR1L6, CCDC138, MELK, LYAR, ZNF257, MERTK, ATP13A1, FNDC4, NUDT7, ARID1B, TCHH, ADAM8, PRR18, GARS1, PSMD2, ZNF664, KLF4, USP28, NBPF1, GARNL3, PHGDH, ADAMTS2, TSPAN10, C5orf34, CD101, MAGEC1
